Source: Rummagene, which extracts columns of genes from supplementary tables. Genes are given as human symbols even where the study used another organism, and not in the table's order.

Genes (14): BLOC1S3 RPL14 RPL22 RPL23 RPL32 RPL5 RPS13 RPS14 RPS16 RPS18 RPS19 RPS2 RPS4X RPS8
Column: 12870_2023_4068_MOESM1_ESM.doc-2-Gene
Caption: pathway, was significantly up regulated in the white portions of ‘Da Sajin’ petals (Table S**1**)  Additional file 1: Table S1. Structural genes differentlyexpressed between white andred portions in petals. Table S2. Transcription factor genes differentially expressed between white and red portions of the petalsof lotus ‘Da Sajin’. Table S3. Translational regulators differently expressedbetween white and red pigments in ‘DaSajin’ petals. Table S4. Post-translational regulators differentlyexpressed between white and red pigments in ‘Da Sajin’ petals

Paper: PMC9885672
